Gene lists read by software from the paper's tables and supplementary files (Rummagene). Names were converted to human gene symbols, whatever the organism studied; row order is not kept.

Genes (963): CXCL8, KRT80, C11orf96, CCL5, IL7, ATP5F1E, COL1A1, IL33, MMP14, NTRK2, FASLG, S100A4, ERBB3, CDKN3, S100A2, HILPDA, ST6GALNAC3, CD83, CCR10, IL10RB, EPHB2, CCR7, CLEC1A, IRF3, EMP3, SPRY4, CXCL13, ARHGDIB, VIM, BIRC3, TGFB3, RAMP1, CLEC4E, COL5A2, ACVR2A, NR1H2, QRFPR, KRT23, KRT19, RARRES1, VEGFA, DNMT3A, SMAD3, PIGR, CD40, DDR2, ITGAL, OLFM4, CD47, CXCR1, TNFSF12, VTN, TNFRSF11A, BST2, DNMT1, IL6ST, ITGAV, CCRL2, DDR1, COL9A2, NOTCH3, CRIP1, LEFTY1, CXCL16, RAG1, ITGB4, STAT6, TNFAIP6, ITGAM, TUBB4B, CSF1R, IKZF3, TIMP1, G0S2, AXL, NLRP1, COL15A1, CYSTM1, CSF3R, AR, COL27A1, XKR4, PRSS2, IGFBP5, ITGA3, INSIG1, TNFRSF14, IL22RA1, RPS4Y1, IL34, IL6R, CD3D, FASN, SNAI2, COL1A2, GPNMB, FLT3LG, ADGRL4, CD19, SELENOP, ETS1, PTK2, RYR2, COL6A2, CALB1, RARB, AKT1, PARP1, KRT86, LTBR, TLR2, ALOX5AP, KLRK1, IFNAR2, ADGRG5, FHIT, CD53, POU5F1, CALM1, CD34, CLEC4D, INHA, CLEC14A, S100P, ENO1, TNFSF8, STAT1, SLPI, TNFRSF1A, MMP1, HBB, PDGFRA, BMPR1A, ICOSLG, CD9, TWIST1, ITM2B, UBA52, FABP4, FZD1, TNFSF15, LGR5, DPP4, FOXF1, MARCO, TLR8, FGF7, XBP1, CSPG4, RARA, G6PD, AGR2, NRG1, OAS2, SCGB3A1, IL20RA, ZFP36, FGF1, AQP3, LAMA4, VWF, IL11, CD93, ANXA2, COL16A1, LGALS3, CDH11, TNFRSF17, C1QB, LCN2, CSF3, RPL22, SH3BGRL3, CRYAB, ADGRF1, REG1A, MT1X, CLEC2B, OLR1, WNT5B, MB, BASP1, ENTPD1, RORA, MARCKSL1, PSCA, THBS1, IL12RB2, STAT5A, KRT20, CX3CL1, ACE, CCL8, HSD17B2, SCG5, GPR183, ARG1, IL4R, LIFR, ST6GAL1, OAS3, EPHB4, SST, CXCR3, TPT1, OASL, IFITM1, TNFRSF11B, MET, CTSD, MERTK, B2M, CDH1, GSTP1, RAMP3, PTGES3, IAPP, WNT3, CLEC12A, KITLG, PDGFC, CCR5, NELL2, CELSR2, CD52, PFN1, FFAR2, LMTK1, ATM, BIRC5, CD68, RNF43, WNT10B, IFNAR1, FOXP3, ESAM, LYN, IL15RA, ACTA2, HGF, ADGRA3, EZR, IL17A, COL4A5, CD33, ATG10, ANXA4, COL6A1, SLC40A1, IGF1R, SEC61G, ERBB2, ESR1, PXDN, TBX21, EPHB6, DUSP1, HCK, COX4I2, HLA-DRA, SOD1, MMP7, LYVE1, MX1, LDB2, MST1R, OSM, RAMP2, ETV5, S100B, CD2, THBS2, CXCL5, CD79A, MYL7, DCN, NR1H3, EPHA4, EGF, CD38, H2AZ1, WNT7B, EGFR, CXCL14, RARRES2, IL23A, GADD45B, NR2F2, STAT4, RYK, CTNNB1, KLRF1, COL9A3, TYK2, PPARD, TCL1A, COL14A1, CD22, LUM, JAK1, CCL28, FGFR3, CD55, EFNB1, CELSR1, CUZD1, PGR, IL10RA, FPR1, TAGLN, ADGRL2, NGFR, NLRP3, IL18, IL1RN, CCL17, KRT7, DHRS2, MMP12, GNLY, CXCR2, VHL, IL36G, BTF3, CFLAR, FGF2, IFIH1, ADGRF5, PTK6, HLA-DPB1, BECN1, WNT7A, ITGB6, CHEK2, MAP2K1, AZU1, ADGRG6, PTPRCAP, HAVCR2, ANKRD1, CYP2U1, GZMA, KRT4, COL5A1, TIE1, UPK3A, LGALS1, BTG1, TNFRSF12A, H4C3, NLRC4, CNTFR, UBE2C, CCDC80, SEC23A, BMP4, CHEK1, NOSIP, GPX3, PSAP, VSIR, BCL2, ICAM3, CST7, ADGRG3, CSTB, MAML2, KLRB1, MZB1, PTPRC, CLEC5A, GATA3, EPHA2, HDAC3, TXK, EFNA1, ICAM1, SRSF2, MMP9, PTGIS, SOX2, KRT10, EPOR, INHBB, TLR7, FKBP5, HSP90AA1, FGR, HLA-DPA1, APOD, EPHA7, TTN, CLOCK, IL12RB1, DPT, FLT1, ITM2A, MT2A, CD276, LAG3, CD44, LAMP2, KLK3, ADGRV1, CENPF, TNFSF13B, P2RX5, TNNC1, S100A6, BST1, BAG3, TYMS, HSP90B1, IL15, IFI27, INSR, CSK, GCG, COL17A1, ACVR1B, EFNA4, GDF15, VWA1, RELA, HEXB, ACKR1, SFN, SOX9, RB1, ADIRF, FYN, RGS1, WNT5A, OAS1, FZD3, TGFBR2, GZMH, CD37, TEK, FZD4, ETV4, COL3A1, BAX, CXCL10, MS4A4A, DDIT3, TPM1, BID, GLUL, IL1R2, TNFRSF10D, SOX4, NLRC5, JCHAIN, SERPINB5, GZMB, ACVRL1, IL17D, SLA, HPGDS, PCNA, TNNT2, CTSG, ITGB8, ITGA9, PTGS1, ICA1, MMP19, BMPR2, EOMES, SOD2, CSF2, CCL13, TNFRSF19, PDS5A, IL10, CXCL12, CCL15, KRAS, TPM2, GC, VEGFD, PTEN, MYH6, IL12A, C1QA, ATF3, CD27, IL2, CD8A, SRGN, COTL1, IL20, SOSTDC1, C5AR2, ITGA1, TNFRSF1B, ADGRF3, STAT3, NUSAP1, CD80, CCL2, NCR1, IL1R1, TACSTD2, HSPG2, RPL34, CD74, MIF, VEGFC, GPBAR1, S100A9, SPRY2, OSMR, ITGAE, FGFR2, JAK2, FFAR4, TNF, ITGA6, CD59, PECAM1, TGFB2, TLR4, PTTG1, CD209, SMO, BCL2L1, ICAM2, CXCR4, SMAD4, FGF12, FAS, TPI1, IFIT3, LGALS3BP, NANOG, LYZ, NRXN1, KRT1, IGFBP3, RAC1, SORBS1, COL6A3, IGFBP7, TIGIT, IFNGR1, ACP5, FCER1G, MYC, CXCL17, MRC1, NKG7, IL7R, EFNA5, RXRB, NPR3, SPINK1, ANGPTL1, ADGRE5, CFD, TSHZ2, CCL22, CASP3, TNFRSF18, ABL1, BRAF, CD8B, PLAC9, IGF2, SELPLG, HMGCS1, RSPO3, DMBT1, TM4SF1, STAT5B, KRT18, KRT5, ATR, FYB1, LTF, HMGN2, CD58, HCST, GLUD1, TSC22D1, JUN, TOX, NR3C1, CSF2RA, TLR1, GPER1, GSN, IER3, ANXA1, MS4A1, LDLR, COL5A3, IL17RE, FGFR1, ABL2, INS, TNFSF10, FFAR3, RGS2, WIF1, SMARCB1, IL2RG, S100A10, CSF2RB, SERPINH1, HDAC4, ICOS, ADGRE2, NACA, COL4A1, TNFRSF21, CHI3L1, PTGDS, PLD3, IL17B, IL1RAP, RUNX3, TNFRSF13B, ITGA8, FES, APP, NOTCH2, SELL, ITGA2, CIDEA, TCAP, ZBTB16, LY75, CD70, IL12B, ROR1, IL1A, HSPB1, CLCF1, DLL4, MMP2, MYL9, PLCG1, RBM47, ARID5B, CEACAM6, MFAP5, HMGB2, KRT17, IL2RB, CCR2, CLEC10A, RAC2, CD81, CCL21, EFNB2, CAMP, GSK3B, HTT, CD86, ATP5F1B, RGS13, NUPR1, MTOR, CSHL1, IFI44L, RGCC, LAIR1, CCL11, IL1B, CD14, JUNB, CD28, MSR1, LEP, IL11RA, PRTN3, ACACB, LGALS9, IRF4, FGF9, MAPK14, PDGFB, DLL1, VEGFB, CASP8, KRT8, CPB1, RELT, MAPK13, GPX1, KDR, CXCR6, DUSP2, ADM2, PDCD1LG2, PDCD1, BGN, KLF2, IGF1, IDO1, CALM2, PGF, TWIST2, VPREB3, BMP1, CLEC4A, SPARCL1, NPR1, LTB, FZD7, S100A8, TUBB, NCAM1, SERPINA1, TGFBR1, TGFB1, IL17RA, HLA-DQA1, CTLA4, WNT11, LIF, CD4, FABP5, CCL19, RACK1, CLDN4, RPL32, TYROBP, PGK1, CAV1, FAU, C1QC, GZMK, TAP1, PDGFA, FZD8, NFKB1, ALCAM, SLCO2B1, CALD1, CLU, DUSP4, FOS, SPP1, DDC, CLEC2D, DST, ACKR3, NOTCH1, PPARG, BMP5, IFNG, PPARA, IGFBP6, HDAC11, IL13RA1, MKI67, TNFRSF9, EPCAM, FZD6, MYL12A, COL12A1, AREG, STMN1, CDKN1A, CD69, CCL26, AIF1, CD163, BTK, CACNA1C, CD3E, BBLN, TNFSF9, BMP2, SMAD2, ITGB5, LMNA, PDGFD, IL17RB, IL33R, EPHA3, ANGPT1, CD3G, CXCR5, KRT15, FKBP11, PTGES, CLEC7A, PTGES2, CD274, FN1, ARF1, LDHA, NOD2, AHI1, CSF1, TLR5, PLAC8, CASR, CPA3, FZD5, HIF1A, SERPINA3, NFKBIA, ADIPOQ, FAP, TNFSF4, COL4A2, THSD4, CD36, IGF2R, PTGS2, SYK, BMP3, ADGRL1, SIGIRR, ACKR4, RPL21, FCGBP, RIGI, SLC2A1, RARG, LPAR5, EZH2, WNT9A, KIT, FGF13, AZGP1, PRF1, MXRA8, CDH5, INHBA, AHR, DUSP5, MS4A6A, IL2RA, IL24, IL18R1, NRXN3, ITGA5, JAG1, APOC1, CCL18, NPPC, NPR2, CMKLR1, ELANE, IFITM3, GAS6, CX3CR1, ADGRG1, YES1, ATG5, ANGPT2, TNFRSF10B, CD24, PNOC, IL32, PHLDA2, PDGFRB, CD1C, TNFSF14, RXRA, PTGDR2, MYL4, COL21A1, DUSP6, VCAM1, COL18A1, BMP7, ACVR1, ENG, CCND1, TNFRSF10A, CD63, CCL20, ITGAX, IL6, CD40LG, HDAC1, PSD3, IFI6, TAP2, MYH11, BEST1, PROX1, CYP1B1, SQSTM1, SNAI1, COXFA4L2, ADGRA2, HDAC5, SRC, IFIT1, CDH19, FGF18, HEY1, TNFRSF4, CRP, FGG, IL16, ITGB2, TTR, KRT14, BRCA1, B3GNT7, SAT1, MRC2, CXCL9, YBX3, CD5L, TGFBI, RBPJ, CEACAM1, TP53, MSMB, CTSW, SPOCK2, NDRG1, RPL37, LAMP3, MPO, RGS5, ITGB1, CIITA, MAF, CD84, KRT13, VCAN, ACTG2, HSP90AB1, KRT16, IFNGR2, TOP2A, CD300A, FCRLA, CALM3, TLR3, COL11A1, IL3RA, SREBF1, NLRP2, CD164, EPHB3, IL27RA, PPIA, CCR1, ITK, LY6D, ATG12, MGP, MECOM, COL8A1, SQLE, CD48, TFEB, TCF7, APOA1, ISG15, APOE
Column: 40364_2025_876_MOESM1_ESM.xlsx-TableS3_CosMx1000-CosMx_Universal_Cell_Characterization_Panel_-_Gene_and_Probe_Details; 40364_2025_876_MOESM1_ESM.xlsx-TableS5_LineageMarker-gene; 40364_2025_876_MOESM1_ESM.xlsx-TableS9_TumorSubtypeMarkers-gene

Genes (915): ARID5B, FZD6, TNFRSF1B, BGN, MYC, FCRLA, IL2RB, LTBR, CLU, COXFA4L2, DUSP6, SELPLG, CD163, ST6GALNAC3, COL15A1, RARB, PDCD1LG2, APOA1, CLEC14A, C1QC, LGALS3BP, SMAD4, CD209, RGS13, IFNAR1, TNFSF8, IGFBP3, ETS1, CDH19, CD2, CLEC1A, SRGN, PRTN3, BAX, ITGA2, SPOCK2, KRT19, IRF3, CD33, OAS2, BMP4, SIGIRR, GSK3B, HILPDA, INSIG1, GDF15, PRF1, CD58, EFNA1, ITK, WNT7B, STAT5A, BMPR2, MMP2, NCR1, BECN1, CXCL9, SERPINA1, CLEC7A, CLCF1, CFD, NR2F2, SEC23A, TUBB4B, ATR, ITGAV, EOMES, SFN, H2AZ1, AR, TNFRSF1A, CDH11, CXCL12, KRT4, IL20RA, MIF, VPREB3, DUSP5, IL17RE, SEC61G, WNT5B, LAMP2, NLRP1, LYVE1, TSHZ2, IFIT1, DDC, STAT5B, CST7, IL27RA, RAMP1, CXCL8, ICA1, CTSG, IFNGR2, CCL19, IGFBP6, EPHA7, COL6A2, LGALS1, EGFR, HDAC11, CLEC12A, CSPG4, IRF4, SMARCB1, NPPC, LEFTY1, CD79A, MTOR, CD52, SQSTM1, RPL37, IGFBP7, TNFRSF11B, CD40LG, MYL4, CD47, XBP1, ITGA8, AHI1, PNOC, FYB1, CDKN1A, TLR2, MARCKSL1, CCL22, INHBA, PDCD1, ARHGDIB, COL11A1, KRT15, FASLG, ITGB8, SPINK1, CD19, CCDC80, SREBF1, PTK6, GZMA, FOXP3, CHEK2, NUPR1, G6PD, TNNT2, KLRF1, CD86, NLRP2, HLA-DPA1, WNT11, CELSR2, CXCL13, RPL34, CD37, TLR7, ETV5, ADGRA2, TNFSF13B, CCR10, S100P, IL16, LGALS3, PTGES, CRYAB, IL10RA, SAT1, ACKR1, GZMK, CLEC2D, ADGRG6, NFKB1, ATM, ACKR4, UBA52, KLF2, LMNA, PTGES2, DCN, TPT1, ACVRL1, IL36G, CELSR1, ADGRF5, CIDEA, FYN, BRCA1, CD70, EGF, LY6D, OAS3, TGFBI, VWF, CD34, CD9, MZB1, CCND1, LIFR, IFI44L, ADGRL4, ABL1, S100B, IL3RA, EFNB1, COX4I2, EPCAM, IL17A, ITGAL, HGF, IL22RA1, PDGFB, AZGP1, APOE, MST1R, VEGFC, STAT6, GAS6, B2M, RAC1, LAIR1, KRT13, IL12A, CCL17, CD69, DUSP1, ERBB3, CALM2, C1QB, DNMT1, HDAC1, JAG1, CD40, PGK1, AZU1, IL11RA, CD63, RIGI, IAPP, LMTK1, CXCL10, CD83, MFAP5, IL13RA1, CIITA, SST, EPHB3, IGFBP5, SYK, SLPI, RXRA, C11orf96, PTGS2, RYK, FZD3, NPR2, IL1RAP, FGFR1, ADGRF1, EPHB4, CCL11, COL18A1, TOP2A, CD81, IL2RA, NR3C1, IL1B, LPAR5, CSTB, CD164, VWA1, RGS2, TNFRSF11A, ATG5, OLR1, ADM2, RBM47, REG1A, CXCR6, CDH5, H4C3, APP, VSIR, PSCA, ITGA5, MS4A4A, IL7R, LIF, ACACB, GLUL, HSP90AB1, DDIT3, NOD2, AXL, ARG1, THBS1, CXCL16, HSPG2, TNFRSF17, HIF1A, CX3CR1, SOX9, KLK3, WNT3, KRAS, IL10, UBE2C, TNFSF15, MMP7, COL14A1, BBLN, KITLG, TCAP, GZMH, CX3CL1, FN1, TAP2, IL15, CD74, PARP1, HDAC3, TAP1, DUSP4, KRT80, TNFRSF12A, TYK2, SPARCL1, FZD1, BAG3, COL16A1, WNT10B, ADGRL1, TXK, FLT1, HPGDS, PPARG, NOTCH2, CSF2RA, FOXF1, CSF1, IDO1, ITGAE, LTB, FAP, MYH11, ACTA2, CD80, TLR3, MMP19, JUNB, IFI27, RB1, BMP7, OLFM4, GPBAR1, TPM1, CALM3, RARRES2, FZD5, FGFR2, MMP14, TNFRSF21, TGFB1, IL1RN, TP53, PDGFC, EPHB6, MYH6, RNF43, HSPB1, AKT1, FOS, RUNX3, SERPINB5, IFNAR2, MT1X, MSR1, PGF, ACE, NRG1, COL21A1, TNFRSF14, ANXA1, RBPJ, ITGA6, JCHAIN, CSK, SNAI1, PTK2, TACSTD2, ITGB4, KRT8, ITGAX, TNFAIP6, CCL28, EPOR, TTR, CAMP, CD300A, IL17D, VEGFB, CCRL2, LYZ, ITGAM, MET, SPRY2, FZD4, TNFRSF9, PDGFA, DUSP2, FES, IL2RG, QRFPR, IL1R1, GPX3, TNFSF4, GATA3, TIMP1, ICAM3, IFIT3, IL17RA, CFLAR, MMP9, WNT7A, ACVR2A, LTF, EPHA2, ADGRA3, IL33, TYROBP, MPO, TIE1, OASL, ANGPTL1, BTG1, EFNA4, ITGB2, MMP1, TLR5, WIF1, CCL21, HSD17B2, TOX, NRXN3, HLA-DRA, RACK1, IL23A, CXCL17, MT2A, STAT4, CD14, IL17B, CEACAM6, NOSIP, SPP1, CALD1, CSF1R, HEY1, UPK3A, EZR, IL24, CD38, ISG15, CHEK1, ANKRD1, GPX1, COL5A3, CDH1, COL9A3, KRT23, CD1C, COL1A2, DPT, CASP3, KLRB1, LDB2, SMO, GSTP1, FGF12, VTN, RPL22, SELENOP, RYR2, COL4A5, LEP, FGR, FKBP11, SOX2, GPER1, GCG, IL32, CCR1, S100A9, MAML2, KRT10, CRIP1, VCAM1, PTGIS, LDHA, PSAP, MARCO, NLRP3, TGFB3, CD55, TCL1A, ICOS, B3GNT7, ADGRF3, OSMR, STAT3, BMPR1A, CCR2, GSN, CPA3, FLT3LG, MAPK13, CCL5, RORA, BMP3, TNFSF14, CTSW, VEGFA, MRC2, THSD4, ANGPT1, ETV4, ESAM, NPR1, RAG1, HSP90AA1, KRT20, COL12A1, GC, DLL4, COL5A2, IL6, NFKBIA, IL33R, COL5A1, APOD, CCL26, ITGB6, CNTFR, SOX4, LDLR, NR1H3, RGS1, KRT86, TEK, AGR2, PXDN, RELA, CD84, EFNB2, TNFSF9, TGFBR2, CYP1B1, PSD3, IFNGR1, FASN, CHI3L1, IFIH1, HBB, NLRC4, IL6ST, CD22, IFNG, COL17A1, TIGIT, ACVR1, DST, MB, PECAM1, GPR183, CALB1, HDAC4, ACKR3, ITGB5, NCAM1, HTT, IL18, CLDN4, FGF7, EFNA5, KRT18, NELL2, YES1, CCL20, MXRA8, EZH2, IL11, CTNNB1, NDRG1, MRC1, NPR3, PTPRC, TYMS, SERPINA3, COL9A2, SMAD3, FZD7, ITGA9, BEST1, FGF1, EPHA4, NGFR, CD5L, MECOM, IL10RB, PTGDS, COL6A1, HEXB, CTLA4, PDGFRA, IL6R, THBS2, SRSF2, ADGRV1, LCN2, DHRS2, S100A6, ATG12, CD3D, IL12B, HCK, KDR, BRAF, ROR1, FKBP5, PCNA, CEACAM1, CACNA1C, PDGFRB, PROX1, CD3E, ACP5, JAK2, CALM1, COL27A1, CYP2U1, TLR4, BCL2L1, PIGR, FGFR3, CD4, ALCAM, KIT, FGF13, NOTCH1, ITM2A, NR1H2, TCF7, RXRB, PLCG1, VCAN, CLEC10A, IL18R1, MKI67, SLC2A1, LAMA4, ITGB1, TTN, SLA, RARA, G0S2, IGF1, ENTPD1, STMN1, EPHB2, ITM2B, FGF18, ST6GAL1, IKZF3, TLR1, NOTCH3, CCR7, COTL1, FABP4, MMP12, HMGCS1, CENPF, ABL2, PLD3, ESR1, TBX21, BTK, ARF1, FPR1, FCER1G, C5AR2, MYL7, SMAD2, HLA-DPB1, AHR, SLC40A1, SORBS1, MAP2K1, ADGRE5, EMP3, CD93, BST1, BCL2, ADGRE2, WNT5A, S100A8, PTGES3, LAG3, HDAC5, TNFRSF10B, CXCL14, DMBT1, PDGFD, ENO1, CPB1, C1QA, BMP5, SPRY4, DLL1, CSF2, CLEC4D, IL1R2, CLEC2B, TNFRSF13B, ATF3, RGS5, BIRC5, COL1A1, PGR, ADGRG1, CD53, IER3, IFITM1, CCR5, CD36, DPP4, GNLY, COL3A1, MERTK, LUM, S100A4, PFN1, CD274, NTRK2, HAVCR2, CCL8, CCL18, ICAM2, IL17RB, SH3BGRL3, DDR1, PTGDR2, RAMP2, JAK1, ENG, CLEC5A, PPARD, TFEB, CDKN3, TNF, TNFRSF10D, CLEC4E, NUSAP1, CSF2RB, JUN, ITGA3, CLOCK, TSC22D1, SRC, SOD1, CYSTM1, GZMB, CMKLR1, OAS1, ADGRL2, RSPO3, NKG7, LAMP3, NRXN1, S100A10, CCL2, ACTG2, S100A2, BMP2, PHLDA2, ATP5F1B, COL4A1, CTSD, SERPINH1, TNFRSF10A, LYN, INSR, TNNC1, ANGPT2, KRT14, ZBTB16, GADD45B, CD44, BIRC3, FZD8, ELANE, IL2, LGR5, IGF2R, STAT1, CXCR3, RARRES1, MSMB, FAS, RARG, FGG, CASP8, KRT5, CD276, ADIPOQ, FCGBP, FFAR2, NLRC5, IL12RB1, CLEC4A, INHA, CD27, MYL9, CSF3R, WNT9A, SELL, BID, CAV1, ITGA1, FHIT, BST2, PPARA, CD8A, ADGRG3, PDS5A, HMGB2, FGF2, TNFRSF4, CXCR4, CD24, ICAM1, IL20, IL4R, IGF1R, GPNMB, CXCR5, INHBB, AQP3, SOD2, AIF1, PLAC9, TGFB2, KRT1, VHL, TAGLN, TWIST2, AREG, CD48, TM4SF1, SQLE, IFI6, CD28, IL15RA, COL6A3, ADGRG5, RAC2, MAF, IL1A, TNFSF10, SLCO2B1, TPM2, IL34, ANXA4, TUBB, SOSTDC1, VIM, ATG10, IL7, MGP, TLR8, FFAR4, CD3G, EPHA3, FAU, MX1, COL4A2, TNFRSF19, RAMP3, PTGS1, TNFRSF18, MS4A1, HCST, CASR, KRT7, CRP, BMP1, CD68, FGF9, CXCR1, ACVR1B, SNAI2, RELT, ALOX5AP, XKR4, MAPK14, CSF3, IL12RB2, DDR2, RGCC, SCGB3A1, DNMT3A, COL8A1, CD59, ERBB2, TWIST1, TGFBR1, CCL13, OSM
Column: 40364_2025_876_MOESM1_ESM.xlsx-TableS3_CosMx1000-Unnamed_1

Genes (464): ICOS, ITGAX, SMARCA4, WT1, HDAC9, ATG12, GGT1, MYD88, IL22RA2, NECTIN2, SQSTM1, BCL2L1, PTPRC, GATA3, STAT2, SCARB1, SMAD3, NANOG, GUSB, SIRT1, NOS3, KIR3DL1, ATF2, FASN, CD79A, GPX4, CD276, ICAM1, KLK3, IFIT1, VSIR, HLA-A, ARG1, ACE2, MKI67, NFATC1, SPP1, AGER, IFNG, CD177, ASS1, S100A12, MLANA, FADD, KLRD1, PLCG2, BAD, IGF2BP1, S100A9, CD14, FABP4, KRT5, KRT17, TNFAIP3, MYB, CXCR5, NOS2, HDAC3, LCK, TLR9, DNMT1, WEE1, CDK4, VEGFD, PDGFRA, PIK3R1, SMAD2, DIABLO, STING1, FUT4, JUND, CD36, BCL2A1, CD8A, S100A8, BTLA, B2M, UBB, CD74, SMAD5, SOD2, TYMS, UBE2C, HLA-E, EGFR, MET, EPCAM, CAT, IRF5, CEACAM8, POU2F2, TP53, TP73, RAD51, CCR3, TRAF6, BRAF, JAK3, C5, APC, LAMP2, GCG, CCR6, CDKN1C, ATR, POSTN, PRDM1, VIM, CCNE2, CHI3L1, CD34, H2AX, STK3, FOXO4, FGFR2, SIRT2, LAG3, HMOX1, ITGB2, ELAVL1, HLA-DPB1, FCGR1A, HDAC6, FLT1, CCL18, PIK3CG, CD27, NCR1, SOX9, MSH2, MAP3K3, CD4, CCND1, AKT1S1, NCAM1, ARID3A, MYC, MPO, SOCS3, TRAF1, CD99, S100B, KIR2DL1, CTSK, MS4A1, TOP1, BCL2L11, FAS, FN1, IGF2BP3, NSD3, IL33R, BIRC3, ETS1, FOSB, KRT1, CHUK, SDHA, CDH2, ZAP70, PRKAA1, TLR8, IGF1R, ISG15, G6PD, PF4, CASP8, HK1, CD22, BCL2, ERBB2, TNF, THY1, ATM, AKT1, SMAD4, IKBKB, IDH2, MTOR, MAP2K1, RARB, PTK2, IDH1, VEGFA, BTK, KRT14, AR, CCNB1, GLS, MAPK1, CD63, PDGFB, PDCD1LG2, RELB, SIRT3, BID, ARID1A, AXL, ITGAL, ATG5, FOS, MDM2, HDAC1, PARP1, RPS6KB1, TRAF2, SYK, IL12RB1, CPT1A, LGALS3, NECTIN4, CSF1, TP63, CCR5, VCAM1, CD79B, CUL1, ADORA2A, ENTPD1, CDKN2A, IL15RA, KIR2DL3, DUSP6, CTSS, RPS6, STAT1, TGFB1, TUBB, CD44, ADGRE1, CDK6, STAT6, FOXO1, CTSG, SSTR2, IRF4, ALK, SUMO1, MAP3K7, TSC2, CD86, IL22RA1, BECN1, HMGB2, TBX21, BAX, TOP2A, INS, ALOX5, KDR, HLA-DRA, ATF3, PTCH2, TAP2, TFRC, CD47, ALOX15, HLA-B, ITGAM, NFKBIA, MAP2K4, KDM3A, PDPN, CTNNB1, CD38, ITGB1, PECAM1, IL2RA, PTEN, IKBKE, IL4, CD40, CSF1R, TACSTD2, SFRP1, NOTCH1, CD3E, ALDH1A1, ITGA5, AURKA, STAT5A, MAOA, ERBB4, SLC7A5, FGF2, BRCA1, BCL6, MAPK3, SIGLEC5, CD163, WNT3A, CXCL10, CTLA4, PGR, BIRC5, ACTB, SRC, LEF1, IL1RN, GLP1R, EZH2, MAP1LC3B, IFNGR1, GLB1, NRF1, CCR7, CD33, PTGS2, CD40LG, PIK3R2, MUC5AC, SDC1, SPI1, LYVE1, GZMB, FCGR3A, SFRP4, CASP3, MAPK14, RELA, ROS1, HLA-C, PVR, PPIA, CXCR6, PIK3CA, CA3, PLAU, IL3RA, PTPN11, KRT19, CD28, MSI1, MMP1, IL1B, CXCR3, FBP2, CD83, MAP2K2, CDK2, HLA-F, MMP3, GZMK, IL2RG, TNFRSF10B, PTGES2, TNFRSF4, NFKB1, DHFR, MUC1, CHEK2, BAK1, ACTA1, ITGAE, GSK3B, HMGB1, TNFRSF18, CD70, CREB1, IKZF1, IL12A, CCL20, AGO2, RET, TEAD1, IKBKG, CDH1, IL7R, GZMA, CD244, LAMP1, IL6R, GNLY, IL5RA, HAVCR2, MAF, PROM1, CXCR4, POU5F1, IL33, TBK1, SLC2A1, PCNA, CCNA2, SHH, KIT, FOLH1, RPS6KA1, PMEL, MMP14, VWF, ACTA2, PLAUR, CD274, MMP8, ITGA6, KRT8, CAV1, CDK1, MLH1, F3, ARRB1, S100P, YAP1, FANCI, NR3C1, MMP9, AKR1B10, TLR7, IL18, HSPB1, INSR, CHEK1, OCLN, ROCK1, CASP10, CDKN1B, CD68, ERG, MRC1, HSPA5, PRAME, TMPRSS2, MS4A2, RB1, NQO1, IL1A, ELANE, ATG7, RPTOR, LDLR, IRF3, STAT5B, EOMES, CCNE1, LILRB3, IDO1, CREBBP, NT5E, CRP, ERBB3, STAT3, PYCARD, HPGD, BRD4, FOXP3, MSH6, PRKCB, HDAC2, PTPN6, CD3D, HK2, CD3G, CA9, JUN, KITLG, S100A4, PDCD1, MMP7, HIF1A, HLA-G, MX1, ALDOA, PAK1
Column: 40364_2025_876_MOESM1_ESM.xlsx-TableS4_GeoMx570-Unnamed_1

Paper: PMC12784477 (part 1 of 2)
